Paper: PMC12747204
Source: Rummagene, which extracts columns of genes from supplementary tables. Genes are given as human symbols even where the study used another organism, and not in the table's order.

Column: main.nxml-Table_1-Genes_name
Genes (22): ATG7, TLR4, TJP1, MYD88, CASP12, IL10, BCL2, SLC5A1, GAPDH, TBX5, MMP3, APOA4, MAP1LC3B, RIPK1, MMP9, CASP1, ATG5, IL6, MAP1LC3A, GATA4, CASP3, STK11
